Gene lists read by software from the paper's tables and supplementary files (Rummagene). Names were converted to human gene symbols, whatever the organism studied; row order is not kept.

Genes (24): DNMT3A, ERBB2, ERCC4, FANCD2, FAT1, H1-4, IL7R, KRAS, MGA, NRAS, PIK3CA, PIK3CG, PLCG2, PTPN11, SBF2, SETD2, SMC1A, STAT5B, SUZ12, TET2, TLR2, TNFAIP3, TP53, UBR5
Column: mmc2.xlsx-Sheet1-Unnamed_3

Genes (6): ASXL1, FLT3, KIT, MGA, PTEN, PTPRD
Column: mmc3.xlsx-Sheet1-Unnamed_3

Genes (20): ABL1, ARID1A, ATM, BRAF, CBL, CSF3R, DNMT3A, EGFR, FBXO11, FLT3, IDH1, IFNGR2, JAK2, KIT, MPL, MYD88, PMS2, SF3B1, TERT, U2AF1
Column: mmc5.xlsx-Sheet1-Unnamed_7

Genes (7): ASXL1, CALR, CEBPA, FLT3, JAK2, NPM1, SRSF2
Column: mmc6.xlsx-Sheet1-Unnamed_1

Genes (49): ABL1, ASXL1, ASXL2, ATM, BCL2, BCOR, BIRC3, BRAF, BTK, CALR, CBL, CDKN2B, CEBPA, CHEK2, CREBBP, DDX41, DIS3, DNMT3A, EGR1, ETV6, EZH2, FLT3, GATA2, IDH1, IDH2, IKZF1, JAK2, KIT, KMT2A, KRAS, MECOM, MPL, NF1, NOTCH1, NRAS, PLCG2, PPM1D, RB1, RUNX1, SETBP1, SF3B1, SH2B3, SRSF2, STAG2, TET2, TP53, TRAF3, U2AF1, WT1
Column: mmc8.xlsx-Sheet1-Unnamed_2

Genes (59): ARID1A, ARID1B, ASXL1, ASXL2, ATM, BCOR, BCORL1, BIRC3, BLM, BORCS8-MEF2B, BRCA2, CBL, CCND3, CEBPA, CHEK2, CNOT3, CTC1, DDX3X, DNMT3A, EFL1, ETV6, FANCF, FBXO11, FLT3, FMC1-LUC7L2, GNAS, H1-5, HAX1, IKZF1, JAK2, KIT, KMT2A, LCK, LUC7L2, MAP3K1, MCL1, MED12, MGA, MPEG1, MPL, MYB, NF1, NFE2, NFKBIE, NOTCH1, PDS5B, PPM1D, PRKCB, PTEN, PTPRD, RAD21, RBBP6, RUNX1, SRSF2, STAG2, TET2, TP53, TRAF2, WT1
Column: mmc9.xlsx-Sheet1-Unnamed_2

Genes (30): ANKRD26, BLM, BRCA1, DDX41, DNMT3A, ERBB2, ERCC4, FGFR3, FLT3, FOXO1, H1-4, HAX1, IL6R, IL7R, KMT2D, KRAS, MGA, NFKB2, PDS5B, PIK3CG, PLCG2, PTPN11, RPS15, SBF2, SETD2, STAT5B, SUZ12, TET2, TLR2, TP53
Column: mmc11.xlsx-Sheet1-Unnamed_3

Genes (87): ANKRD26, ASXL1, ASXL2, BCOR, BCORL1, BLM, BRAF, BRCA1, BRCA2, BRIP1, CBL, CD38, CDK7, CIITA, CREBBP, CSF1R, CUX1, DDX41, DNMT3A, EP300, ERBB2, ERCC4, ETNK1, EZH2, FANCD2, FAT1, FGFR3, FLT3, FOXO1, GATA1, GATA2, GNAS, H1-4, HAX1, IL6R, IL7R, INO80, JAK3, KIT, KMT2D, KRAS, MED12, MET, MGA, MPL, MSH2, MSH6, MYD88, NFKB2, NFKBIA, NOTCH1, NRAS, NSD2, P2RY8, PDGFRA, PDS5B, PIK3CA, PIK3CG, PLCG2, PMS2, PRPF8, PSMA1, PTCH1, PTPN11, RPS15, SAMD9L, SBF2, SETD2, SLX4, SMARCA4, SMC1A, SRSF2, STAT5B, STAT6, SUZ12, SYK, TCF3, TET2, TINF2, TLR2, TLR4, TNFAIP3, TP53, UBR5, VAV1, VPS45, WRAP53
Column: mmc12.xlsx-Sheet1-Unnamed_7

Genes (5): ASXL1, CNOT3, HAX1, KMT2D, PTEN
Column: mmc13.xlsx-Sheet1-Unnamed_3

Genes (14): ARID1B, ASXL1, CNOT3, FANCC, FLT3, HAX1, JAK2, KIT, KMT2D, MED12, MGA, NFKBIE, PTEN, PTPRD
Column: mmc14.xlsx-Sheet1-Unnamed_7

Paper: PMC12163385
